Source: Rummagene, which extracts columns of genes from supplementary tables. Genes are given as human symbols even where the study used another organism, and not in the table's order.

Genes (315): ACKR1 ACTB ACVR2A ADAM9 ADD2 AFF4 AIF1L ALCAM ALDH1A1 ALDH1A2 ALDOA ALMS1 ALOX5AP ANAPC13 ANAPC5 AREG ARHGDIG ARL6IP1 ATP5F1C ATP5MC3 ATP6V0E1 ATP6V1C2 ATP6V1E1 ATR AUTS2 B2M B3GNT2 BAX BCAT1 BIRC2 C4BPB CACHD1 CACNA2D2 CALCA CALML5 CALR CAMK2D CASP8 CAV2 CCDC34 CCL16 CCND1 CCND2 CCR7 CCT3 CD200 CD24 CD52 CD74 CDH11 CDH3 CDKN2A CDKN2D CEBPZ CEP70 CHMP2A CHRNB1 CHST1 CIRBP CLDN4 CLDN5 CLDN7 CLDN8 CLDN9 CLEC4F CNN3 CNTFR COL20A1 COL6A1 COL9A1 COP1 COTL1 COXFA4 CPAP CPXM2 CRELD2 CRIP2 CRK CROCC CRTAP CRYAB CSNK1E CSNK2A2 CSNK2B CTNND2 CTSL CYP26A1 CYP26B1 DAPK2 DBP DCC DCTPP1 DCXR DDR1 DDX39A DKKL1 DNAJC12 DNAJC3 DPPA2 DPYD DTD1 DTNB DUSP1 DUSP6 EDC4 EEF1E1 EFEMP2 EIF4A1 ELOVL5 EMCN ENTREP3 ERAS ERICH2 ERO1B ERRFI1 ESYT1 ETV1 EVI2A FABP4 FAM221A FAM3D FDPS FEZ1 FGB FGF6 FGFR1 FGFR2 FGFR3 FKBP2 FKBP3 FOSL1 GALNS GATA1 GFI1 GPC6 GPM6A GPX3 GRPEL1 GSTM2 GSTP1 H1-10 H2AX H2BC21 H4C8 HES1 HEYL HK1 HSBP1 HSBP1L1 HTRA1 ID2 IDH1 IER3 IFNGR1 IGFBP2 IKBKG IL33 IRS1 ISG15 ITGB4 ITM2A ITM2B IVNS1ABP JARID2 KATNB1 KCNMA1 KIF5C KNL1 L1TD1 LAMC3 LAMP1 LAT LDHA LDHB LEF1 LMX1A LRIG3 LRRC26 LRRC42 LSP1 LUM LY6D LY6E MAEL MAFF MAGED1 MAGED2 MAL MAOB MAPK1 MAPK13 MAPT MCM5 MCM7 MEST MFGE8 MIA2 MLPH MMD2 MMP14 MMP3 MTTP MYC NBL1 NDUFA6 NDUFAF4 NDUFS4 NECTIN4 NELFCD NEURL1 NKRF NKX3-1 NLGN2 NLRC5 NUCB2 NUP37 PAQR5 PARD6A PCP4L1 PDE4C PDGFA PDGFRA PDIA6 PF4 PHLDA1 PIAS1 PIGQ PIK3R3 PLAC8 PLD4 PLIN1 POLE PPARG PPP2R1B PPP3CA PPP3R1 PRDX5 PRKCA PRMT3 PRSS8 PRXL2A PSMD10 PSMD12 PSMD5 PSMD7 PSME1 PTS RARRES2 RASGRP3 RBPJ RCN3 RDH10 RERG RNASE1 ROBO2 RPL14 RPL7 RPL8 RPS17 RPS27 RPS27A RPS3 RRM2 RRP12 RTN1 RUNX2 S100A11 S100A16 SALL3 SAMSN1 SDF2L1 SDHD SELENON SGCE SH3BGRL3 SIX2 SIX3 SLC17A6 SLC25A1 SLC25A23 SLC7A8 SMARCC1 SMIM22 SMLR1 SNX3 SPCS1 SPINT2 STMN1 STX4 SURF1 TDRD7 TGIF2 TGM4 TINAG TM4SF20 TMBIM4 TMEM176B TMEM38A TMEM59L TMSB10 TNFRSF10B TP53 TRIP12 TTLL12 TUBA1B TUBB6 UBASH3B UQCRQ UROS USP16 YBX1 YES1 YKT6 ZFP36L1 ZMYM2
Column: pnas.2322203121.sd15.xlsx-Sheet1-CDK2

Genes (299): ABHD14B ABL1 ADH1A AGFG2 AIFM2 ALCAM ALDH3A1 ANXA3 ANXA5 AP1S3 APAF1 APLP2 AQP7 ARGLU1 ARL6IP6 ARTN ATP1B1 ATP6V1F BAG1 BCAM BCAT1 BCL2 BEX1 C3 CALCB CALM1 CAPZA2 CASQ1 CBLN1 CBX5 CCDC137 CCL11 CCL17 CCT2 CD36 CD40 CD52 CD93 CDC42EP5 CDK6 CDKN3 CHTOP CIRBP CITED2 CLDN18 CLDN3 CLEC4G CLU CLXN CMAS CNPY2 COL11A1 COL2A1 COL3A1 COLGALT2 COPRS CORO1A COX6B1 COX7A2 CPA6 CPB2 CRAT CRIP1 CTPS1 CTSC CTSH CTSZ CXCL13 CYP24A1 DDB1 DDX25 DEGS2 DHFR DHX58 DUSP10 E2F1 EBP ECSIT EDA EFEMP1 EGFL7 EIF2AK3 ELF5 ENTREP1 EPCAM ESM1 ETS2 ETV4 EXOSC1 F3 FAM89A FARSA FCF1 FGFR2 FGFR4 FGG FKBP10 FKBP3 FKBP5 FKBP9 FOLR1 FOXA1 FOXO4 FOXQ1 FZD10 GALT GDF7 GMDS GNG11 GNG2 GPAM GPC1 GPM6B GPX2 GSN GSTM5 HAND1 HES5 HHEX HIF1A HM13 HMGB2 HMGB3 HRAS HSD11B1 HSD11B2 HSPA1L HSPB2 HSPB8 HSPD1 HSPE1 IFNGR2 IGF1 IL22RA2 IL2RG INSL5 IRF8 ISYNA1 ITGAM ITGB4 ITGB5 JAG2 JUND KLF2 KLHL23 KNOP1 LAIR1 LAMB3 LDHB LDLR LIMK2 LMNB1 LRP5 LUZP2 MAGI3 MAL MAOA MAT2A MCCC2 MEOX2 MGMT MGST2 MSMO1 MSRA MSRB1 MST1 MT-ND1 MT3 MUC13 MYC MYO1H NACC1 NDFIP1 NELFCD NEO1 NFATC4 NFKBIA NFYC NLRC5 NME1 NMI NMT1 NR1I4 NR4A1 NUP107 NUP85 OAT OFD1 ORC1 OVOL2 P4HB PABPC1 PARD6G PARM1 PDE7B PDGFRB PDZK1 PEX11A PI4KA PIAS1 PIK3R1 PIK3R5 PLBD1 PMEPA1 PNLIPRP1 POLE2 POLR2L POP5 PPP1CA PPP1R14C PPP2R3A PPP4C PRC1 PRDX6 PRSS23 PRSS50 PSMD11 PSMD13 PSMD7 PSMD8 PSME2 PSPH PTGR1 PTOV1 PTPRD RAB11A RARG RBMS1 RBPJL RBPMS RCHY1 RELA RHO RHOB RHOF RP1 RPL8 RPS20 RPS27L RUVBL2 S100A1 S100A6 S100PBP SEC11C SEC61G SELENOP SERF1A SERP1 SERPINE1 SLC25A5 SLC6A8 SMIM14 SMURF1 SNRPF SNX2 SOX15 SOX17 SPC24 SPEG SREBF1 SSX2IP ST3GAL4 STK25 SYN1 TACSTD2 TAF13 TAGLN2 TCF3 TFCP2L1 TGFBR2 THRSP TINAGL1 TM9SF3 TMEM132D TMSB4X TNFRSF12A TRAF2 TRIB2 TRIB3 TRPM5 TSPAN1 TUBA1A TUBA4A TUBB TUBB2B TXNDC12 TYMS UBE2C UPK1B UROD VAMP8 VEGFD VIM XK ZC3H3 ZCCHC18 ZFP36 ZG16 ZNF267
Column: pnas.2322203121.sd15.xlsx-Sheet1-CHEK1

Genes (287): ACLY AHNAK ANLN AP1S3 APAF1 APOA1 APOE ARFGEF1 ARMC10 ARMCX2 ARPC1B ASF1B ASPRV1 ATP1B1 B2M BCAS2 BCL2L1 BCL9 BDKRB1 BIK BOLA2 BRI3 BTG2 BUB1B CALD1 CAPN2 CASP9 CAVIN2 CBR3 CCL18 CCND1 CD40 CD47 CD96 CDH1 CDK4 CDR2 CEP76 CETN3 CLDN7 CMAS COL11A1 COL4A5 COL5A3 COX5B COX7A1 COX7A2 CPM CRIP1 CRYZ CSNK1A1 CSNK1G2 CSPG4 CTNNAL1 CXCL16 CYP26A1 CYRIB CYSTM1 DAP DDIT4 DDX1 DDX46 DHFR DKK4 DNAJC3 DUSP8 DYNLRB1 E2F3 E2F8 EDN1 EIF4E3 ENTPD2 EPHA4 ERN1 ETFBKMT FAAH FABP5 FAH FAM3D FBN1 FERMT1 FGFR3 FGL1 FHL1 FIGN FOXO1 FSTL1 FXYD2 FXYD3 GALNT6 GAPDH GATA1 GBE1 GFUS GJD2 GLRX GLRX5 GNAI2 GNAI3 GP1BA GPLD1 GSTM3 GYPE H2AZ1 HABP2 HAO2 HCN4 HCST HEY1 HMCES HMCN1 HMG20A HMGN1 HNF1B HNRNPAB HOXB2 HOXD1 HSD17B6 HSPB1 IDE IDO1 IKBKG IKZF2 IL13RA2 IL17RD IL31RA IMP4 IMPDH2 IRS4 ISCU ISG20 ITGB6 JAG1 JUP KCNIP1 KIF18A KRT14 KRT8 LAMC3 LOXL1 LRP6 LRRC26 LTBR LYPD3 LYPD6B MAP3K6 MAPK8IP2 MATN2 MED1 MEX3A MGST1 MISP MRAP MT-ND4 MTHFD2 MYF6 MYO15B NCAPH NDRG1 NDUFB5 NGF NKX6-2 NOD2 NOG NR2E1 NUP214 NUP43 NUPR1 OASL OCLN ODC1 OGFR ORC2 P3H1 PARD6B PARP9 PCBD1 PDAP1 PDCD5 PDGFA PDIA6 PDZK1 PILRA PKDCC PLA2G7 PLEC PLIN2 PLPP1 PLPP4 PLPPR1 PLS3 PMM1 PNLIPRP1 PNPO POLR1D POU6F2 PPP2CA PRKCE PRLR PRRX1 PSAT1 PSMD12 PSMD8 PSMD9 PSME1 PSMF1 PTPN2 PTPRM QPCT RAB2B RAB34 RAD51 RALB RALGPS2 RASA1 RASGRP3 RCC2 RFLNB RFNG RIIAD1 RNF135 RNPS1 RPL32 RPL38 RPL41 RPS12 RPS13 RPS20 RPS27A RRAGD RSPH9 RTN4 S100G SALL4 SCNN1A SDC1 SDCCAG8 SELE SEMA3A SERBP1 SERF2 SERPINA6 SERPINH1 SESN1 SIAH2 SLC25A5 SLC7A3 SMAD4 SNCA SOAT1 SOCS2 SOCS7 SOX2 SP1 SPC25 SPRR1A SPTBN1 SSBP2 SSNA1 SSR4 STMN4 STUB1 TAF6 TEK TERF2IP THBS1 TLE5 TMBIM4 TMEFF2 TMEM158 TMEM176A TRAF2 TSKU TSPO TST TTC9 TUBG1 TUFT1 TXNDC11 UQCRFS1 USP15 VEGFA VSIG1 VTN WDR62 WSB1 ZYX
Column: pnas.2322203121.sd15.xlsx-Sheet1-SESN1

Genes (294): AAAS ABCB1 ABCG4 ABHD14B ABRACL ACTN3 ADCY9 AFP AKT1 AKT2 ALCAM ALDOB ALG1 AMD1 ANXA2 APLP2 APP AQP8 ARF1 ARF4 ARHGAP25 ARPC1B ASPM ATP11B ATP5ME ATP6V1D ATR B2M BAHD1 BEX3 BIN3 CALD1 CALM2 CALR CAPG CAPZA1 CASZ1 CAV1 CAVIN2 CBR1 CCDC80 CCDC85B CCL19 CCL4 CCND2 CD40LG CD47 CD81 CD86 CD8A CD9 CDC25B CDK2AP1 CDK5RAP2 CDKN1B CDKN2B CEACAM1 CEBPD CENPA CEP290 CFAP210 CFL1 CGNL1 CHCHD10 CITED1 CLDN12 CLDN16 CLDN22 CLDN3 CLEC5A CLTA COL11A2 COL1A2 COL4A6 COL5A2 COL9A2 COP1 COX7B COXFA4 CPLX2 CR1 CRYAB CSF3R CSNK1D CST7 CTF1 CTPS1 CTSE CXCL12 CYP27B1 DAB2 DAPP1 DDIT3 DDX3X DEFB1 DIO2 DKKL1 DNAJB8 DNPEP DYNLL1 EDN1 EHD3 EIF2S1 EIF4A1 EIF4EBP1 EMCN ENTREP1 EPCAM EPHX2 ERF ETV1 EXOC3L1 EYA2 FABP5 FAIM FANK1 FAS FBLN5 FBXO2 FEN1 FGFR4 FGL2 FKBP3 FOXA3 FOXO3 GALK1 GAPDH GC GCN1 GNG12 GNMT GRB10 GSK3B GSTM2 GSTO1 GYS1 H2AC11 HEMGN HEY2 HK1 HKDC1 HOXD3 HP HPN HRAS HRH1 HS3ST1 HSD17B7 HSPD1 HYCC2 IGFBP5 IGFBPL1 IKBKG IL10 IRF1 IRS4 IRX3 ISG20 ITGB7 JAML KANK1 KARS1 KCNJ10 KCNN2 KDM5B KIF15 KRT14 KRT19 KRT5 LAS1L LST1 LY6S LYPD6 MAP3K14 MARK3 MCM10 MDK METRN MEX3A MMP11 MORC4 MPC1 MRPL57 MSI1 MT-ND3 MTX2 MYC MYL9 MYO1D MYO6 NDRG1 NDUFA1 NDUFAB1 NDUFS2 NECTIN4 NFATC3 NID1 NKX3-1 NOTCH1 NR2F2 NRTN ORC4 OVOL2 PAK2 PAQR5 PCP4 PFDN6 PGF PIK3CA PIRT PLAC8 PLAT PNPT1 POLR3G POLR3K PPP1R9A PPP2CB PRRX2 PSMB10 PSMD10 PSMD13 PSMD6 PSMD9 PSME2 PTCH2 PTP4A3 RAB5A RAB6A REG3G RFC3 RFX6 RHOC RNASE1 RPL23 RPL32 RPL4 RPS18 RPS27A RXRA S100A6 S1PR3 SALL1 SCARB1 SCRN2 SEMA3A SERBP1 SERF1A SERP1 SERPINB9 SFN SGMS1 SGO1 SIRPA SLC23A2 SLC25A4 SLC38A1 SLC5A1 SLC7A11 SMARCA4 SNW1 SOCS1 SPIC SPP1 SRGN SRPRA SULT1B1 SYT1 SYVN1 TAF9 TAGLN2 TAOK1 TCEAL7 TCEAL9 TEC TIMP2 TIMP3 TMBIM4 TMEM14C TMEM176B TNFRSF12A TNKS TNNI3 TSC1 TSC22D1 TSPAN8 TSPO UBE2G2 UQCRQ VASP WEE1 WNT7B WWTR1 XRCC1 ZNF367
Column: pnas.2322203121.sd15.xlsx-Sheet1-CDK4

Genes (297): ACTG1 ACTL6B ACTN1 AKAP13 ALCAM ALDH1A2 ALDOA ALPL APOE ARCN1 ARL4A ARL6 ASS1 ATP2C2 ATP5MC1 ATP6V1D BCAR3 BCL2L11 BCL3 BEX1 BEX3 BID BLOC1S3 BLVRB BSG BTRC BZW1 CAMK2N1 CAPZA2 CCL2 CCN2 CD34 CD59 CD8B CDC25A CDKN1B CDS1 CENPE CEP41 CEP63 CETN3 CFL1 CHEK1 CITED1 CKAP4 CLDN10 CLDN23 CLDN7 CLEC6A CLN5 CMTM5 COL12A1 COL6A1 COL9A2 COX6C COX8A CPNE3 CREBBP CRIP2 CRLF1 CSE1L CSNK1E CTBP2 CUEDC2 CYB5A CYBB DAB2 DACH1 DCAKD DCN DCTN1 DDAH1 DDX46 DDX5 DEGS2 DNAJC11 DPYD DRC4 DUSP6 EFNB2 EGFR ENO3 EP300 ESR2 EZH2 F2R F3 FAM131A FAM89A FBLIM1 FBLN2 FBXO32 FBXW8 FKBP1A FKBP9 FN1 FOXN3 FOXO1 FOXO4 FRZB FSTL3 FTH1 FUCA1 FXYD3 FXYD5 GCH1 GCLM GDF3 GFPT1 GLUD1 GPC4 GPX1 GSTM5 GSTT2 GTF2A2 H2AC20 HABP2 HEYL HPGD HSPA4 HSPB1 IFNGR1 IFT172 IFT20 IL13RA2 IL17RA IL17RC IL1RAP INCENP IQCB1 IRF2 IRX1 ISCU ISL1 ITGAV ITGB7 ITGB8 JPT1 KAT7 KAZALD1 KCNAB2 KDR KLF4 KRT14 KRT17 KRT18 KRT6A KRT7 LAMA3 LAPTM4A LIMD2 LMO4 LSM4 LTBP1 LY6S LY86 MAP1LC3B MAX MCEE METTL9 MEX3A MGAM MGST1 MICOS10 MKI67 MKNK1 MMP2 MPHOSPH8 MRPS33 MT-ND4 MYH7 MYO6 NDUFB1 NDUFS6 NELFE NKD1 NOLC1 NUDT19 NUPR1 ORC5 OSTM1 PAFAH1B3 PAX6 PCP4 PCSK6 PDIA6 PDZK1IP1 PEX5 PGAM2 PIAS4 PIK3CA PIK3CB PKM PLIN2 PLK2 POU5F1B PPP1R1A PPP2R1A PRDX2 PRDX5 PRNP PRR15L PSAT1 PSIP1 PSMD10 PSMD11 PSME1 PUS1 RAB18 RAB1A RAB3IP RAD21 RALGDS RANBP1 RASGRF2 RASGRP1 RCBTB2 RELT RGS5 RHBDL3 RHOA RIPK1 ROBO2 ROR1 RORA RPL23A RPL32 RPL38 RPN2 RPS26 RPS27A RPS8 RRAD RTN3 RTN4R RUNX1T1 SCARB1 SDC1 SEH1L SEL1L SELENOS SGMS1 SHISA5 SLC25A4 SLC2A3 SLC35E3 SLC45A3 SLU7 SMAD4 SMC3 SMIM14 SNAI1 SOCS3 SPARC SPINT2 SPRY1 SSR1 ST3GAL4 SURF4 TAFA1 TBC1D10C TCAP TDP2 TGFBR1 THBS3 TIMM8B TIMP3 TMA7 TMEM238 TMEM8B TMPRSS3 TMSB4X TNFAIP8 TOMM7 TP53 TPM1 TRAF4 TRIM25 TSC22D4 TSPAN1 TSPAN13 TSPAN2 TSPAN3 TUBB6 UBAC1 UBC UNG UPK1A UPK1B UQCRH VDAC3 WNT6 WRAP53 WSB1 XIAP XPO1 YBX1
Column: pnas.2322203121.sd15.xlsx-Sheet1-SERPINE1

Genes (289): ABHD3 ACAT2 ACTB AKIP1 AKT1 ALDH1A2 ANO1 AP1S1 APOB ATAD2 ATP5MC1 ATP5MC3 ATP6V0A1 ATP6V1A ATP6V1G1 B4GALT1 BASP1 BCL10 BLOC1S1 BMP4 BPNT2 BRDT BSPRY BST2 BTRC CA1 CALD1 CAMK4 CAPZB CBLC CCL20 CD24 CD38 CD44 CD48 CD5L CD6 CD68 CD9 CDC42EP5 CDH11 CDK1 CDK2 CDKN1B CEACAM1 CELA1 CENPF CENPQ CEP135 CEP70 CFL1 CGN CHCHD10 CHEK1 CIDEC CKB CLDN10 CLDN4 CLDN8 CLEC7A CLIC1 CLIC3 CLN3 CMAS COMP COX4I1 COX5A COX8A COXFA4 CRIP2 CRYBA2 CTCF CTNNA3 CTSA CTSH CTSZ CXCL1 CXCL10 CYGB DAP DCXR DDIT4 DDX10 DESI1 DGKG DHFR DNAJC10 DNAJC4 DYRK4 E4F1 EFHD1 EGFR ELL EP300 ERBB4 ERH ERN1 EZH2 EZR FABP5 FADD FAM234A FAM3C FBXO6 FGF2 FHL2 FKBP2 FN3K FNDC7 FOXA2 FOXK2 FOXO3 FRS2 FXYD6 GAS1 GATA4 GJB5 GLA GPX2 GPX3 GREB1 GTSF1 H2AZ1 HACD2 HACL1 HADH HCFC1R1 HEPH HES1 HEXB HIF1A HINT1 HSPE1 ID3 IDUA IFRD2 IFT22 IFT74 IGSF11 IGSF9 IKBKB IL1B IPCEF1 IQSEC2 IRF3 IRF5 ITGA1 ITGA6 JAG1 JUNB KARS1 KRT15 LAMA2 LAMA3 LAMA4 LAX1 LCP1 LDLR LGALS3 LRRC41 LTB LTBP4 LY6S LYRM7 M6PR MAF MARCO MCM5 MDH2 ME1 MEP1B MICOS10 MPEG1 MUC1 MUCL3 MYH3 MYL12A MYLK MYO7B NCAPG2 NDUFA1 NIPSNAP2 NLK NR0B2 NR1I4 NRARP OTX2 PAFAH1B1 PARP1 PARVA PBXIP1 PCBP4 PDAP1 PDGFA PEMT PENK PFN1 PHACTR1 PHLDA1 PIAS4 PIK3CD PKP1 PLA2G10 PLAUR PLSCR2 PMM1 POU3F1 PPM1A PPP2R1B PRDX1 PRL PRLR PRPF38A PRPS1 PRSS12 PSIP1 PSMD11 PSMD12 PSME1 PSME2 PTGIR PXMP2 PYGM RAE1 RANGAP1 RASGRF2 RASSF1 RBMX2 RCN1 RCN3 REST RETREG3 REXO2 RHOU RPGR RPL14 RPL18 RPS12 RSPO2 RTN1 S100B SALL1 SAMHD1 SELENOW SERPINA3 SERPINB2 SERPINB5 SERPINH1 SH3BGRL SH3BGRL3 SLC16A11 SLC25A48 SLC25A5 SLC7A7 SMAD3 SOD1 SON SOS2 SPAG5 SPINT2 SPOCK2 SPRY1 TBL1X TBX15 TCF21 TCOF1 TDRP TECR THBS1 THBS2 TIMP1 TIMP2 TM4SF4 TSPAN1 TUBA1A TUBA1C TUBA4A TUBB2B TUBB6 TUBGCP2 TXNDC17 UBE2G1 UBE2S UPK3A UPP1 UQCR10 USP15 VPS37D YWHAE
Column: pnas.2322203121.sd15.xlsx-Sheet1-TRP53

Genes (293): ACTN1 AGT AGTRAP AHR AKIRIN1 ALDH1A3 ANAPC15 ANXA2 APIP APOE ARC ARHGAP10 ARRDC4 ASF1B ATAD5 ATP5MC3 ATP5PD ATP6V0B ATXN10 AUH AVPI1 BBOX1 BEX1 BMP8B BOLL BPTF CA2 CALM2 CALU CARHSP1 CASP3 CAST CAV1 CBR1 CCL21 CCN1 CCNE1 CD44 CD55 CD63 CDK4 CDO1 CEP57 CFAP206 CHCHD10 CHCHD2 CHML CLCF1 CLDN17 CLDN6 CLEC9A CLIC6 CLIP1 CLU CNN2 COL12A1 COL15A1 COL18A1 COL4A1 COMP COPB1 COTL1 COX7C CREG1 CRHBP CSF2 CTNNB1 CXADR CYBA DACT2 DBI DCAKD DCC DENR DGKA DLC1 DNA2 DNAJC12 DNASE1L3 DPAGT1 EDAR EIF4G3 ENTPD1 ENTREP1 EPO EPS8 ERRFI1 ESPL1 ETS2 EYS F2R FABP5 FAM124A FAM20C FAM3B FBXO4 FCER1G FGF13 FGF18 FGFR1 FKBP14 FLNB FNDC8 FNTA FOXD1 FOXO4 FRS3 FXYD1 GAL GATA3 GATA4 GIMAP6 GM2A GMNN GMPS GNG8 GOT1 GPD1 GPD2 GPRC5C GPX3 GRAP GRM3 GSTO1 H2BC11 HDAC2 HERC6 HIPK2 HNRNPAB HOXB2 IARS1 ID2 IFNGR1 IGFBP2 IL2RA IL9R INMT IRAK2 IRF1 IRF4 ISYNA1 ITIH2 ITPR1 JAG1 JUN KANK3 KAZN KLF5 LAMA3 LAMA5 LGMN LIMK2 LOXL1 LPIN1 LTBR LYPD3 MAK MAN2C1 MANF MAOA MAPK14 MEX3A MFAP2 MINPP1 MIS18BP1 MSN MT-ND2 MYH2 MYL3 MYLK MYOD1 MYOM3 NASP NDUFA7 NECTIN2 NIBAN1 NKG7 NKX2-1 NME1 NNAT NR1I2 NSD2 NUMB OFD1 OGDHL OLR1 PAPOLA PBXIP1 PDGFRB PEBP1 PEX5L PHLDA1 PHYH PIK3CG PITX2 PKM PLCG2 PLEC PLEKHA5 PLEKHB1 PLXDC2 PODXL PPIB PPP1R15A PPP2R2A PPT1 PRDM1 PRDX5 PRKCI PRKX PRSS8 PSMA7 PSMB10 PSMD12 PSMD13 PTEN PTGFR PTGR1 PYGM PYURF RAC2 RAMP1 RBPJ RBPMS RCAN1 RCN3 RELA RET RIMKLB RPL36A RPS21 RPS27A RPS3A RPTOR RSU1 RTN4 S100A1 S100A10 SCD5 SDF2L1 SELENBP1 SELENOH SELENOS SERF1A SGMS1 SLC22A8 SLC29A2 SLC38A4 SLC51A SLCO3A1 SMAD2 SMARCA1 SMARCC1 SMC4 SMIM14 SNRPB SOX1 SQSTM1 SRD5A1 SRP9 STARD10 STC1 STX3 SYNE3 TAX1BP1 TBX18 TCEA3 TCEAL9 TENT5A TGIF2 THBS1 TJP1 TMCO1 TMEM158 TMEM176B TPM2 TPM4 TRAF6 TXK TXNDC12 UBE2I UNC93B1 UQCRFS1 UQCRQ VAMP8 VEGFA WARS1 WDHD1 WFS1 YBX2 YWHAG ZBTB17 ZFAND6
Column: pnas.2322203121.sd15.xlsx-Sheet1-CCNE2

Genes (295): ADK AHNAK AK2 AKT3 ALMS1 AMMECR1 ANAPC1 ANXA1 ANXA2 APOC1 ARHGDIA ARK2C ATG12 ATIC ATP1A1 ATP6V1C2 AXL BAG2 BCAT1 BCAT2 BEX1 BEX2 BNIP3 BRCA1 BRI3BP BSG CACNA1A CALCRL CALU CAP1 CASP3 CAV1 CCL22 CCND1 CCND3 CCNE2 CCR5 CD24 CD36 CD53 CD70 CDO1 CEBPB CFH CHD9 CHKA CHMP2A CITED1 CKAP5 CKS1B CLDN10 CLDN2 CMPK2 COL6A2 COLEC10 COPB1 COX6A2 COX7A2 COX7B COX7C CREB1 CRHR1 CRIP2 CST7 CST8 CYCS CYFIP2 DACH2 DCTPP1 DDC DHRS3 DIO3 DKKL1 DNAJA1 DONSON DPF3 DPP4 DPYSL3 DUSP2 DYNC1H1 ECHS1 EDNRB EIF4EBP1 ELOVL5 EMC9 ENTREP1 EP300 EPSTI1 ESPN ETV2 EZH2 FABP5 FADS2 FAM110D FAS FBXL15 FBXO3 FBXO6 FDFT1 FGFR1 FICD FRAS1 FRMD3 FRS2 FUBP1 FZD9 GAB1 GAS7 GNG11 GPX2 GREB1 H2AZ1 H2BC14 HDAC1 HEBP1 HELLS HES5 HEXB HJURP HMGB3 HNRNPR HPGD HRNR HSPA5 ICAM1 IGFBP4 IL1R1 IRF1 IRF5 ISCU ITCH ITGAV ITPR2 JAG2 KCNE2 KCNN1 KCNQ5 KIRREL2 KLHL2 KLK1 KRT15 KRT18 KRT7 KYNU L1CAM LAMB1 LAS1L LCMT2 LMBR1 LMNB1 LRATD1 LTA4H LY6E LY6S MALL MAP1S MAP2K1 MAPK9 MAPT MARCKSL1 MCC MCM10 MDH1 MECOM MET METTL25 MFAP2 MGAT5 MKI67 MLF1 MORC4 MOXD1 MT-ND2 MTF2 MYH4 MYL12B NDRG1 NDUFAB1 NDUFB4 NDUFB7 NFKBIA NFYA NMI NODAL NOP10 NPNT NUSAP1 OMG OSMR OVOL2 P3H4 PABPC1 PARD3 PCSK1N PDGFC PDK1 PDLIM2 PDZD4 PERP PGLYRP1 PHOX2A PIK3R1 PLK1 PLOD3 PORCN PPM1H PPP1R14D PRDX1 PRELP PRNP PROS1 PRR15L PRSS12 PSMD13 PSME1 PTEN PTK2 PTPN6 PTPRZ1 PYGM RNF128 RNF149 RNF187 RNH1 RNMT ROS1 RPL31 RPS15 RPS18 RPS6 RPS9 RRAS2 RRBP1 RUNDC3A RXRB S1PR1 SAMD3 SCP2D1 SDC4 SEC13 SEC61B SEPHS1 SH3BGRL3 SH3RF1 SKP1 SLC16A11 SLC22A17 SLC27A2 SLC44A4 SLC6A6 SLCO4C1 SMTNL1 SNIP1 SNRPD3 SNRPF SNRPG SOCS1 SOX4 SPARC SPDEF SPOCK1 SRGN SRP9 SRSF3 SSR4 STAB1 STAM2 STK17B TAGLN2 TBX5 TCEAL5 TFEC TMEM144 TMSB10 TNFRSF12A TPM3 TRAF5 TRAPPC6A TSPAN1 TSPO TUBGCP6 UBE2E1 UBE2L6 UQCRFS1 USO1 USP16 VWF WNT10B WSB2 YBX1 ZBTB17 ZC3H14 ZNF292 ZWINT ZYX
Column: pnas.2322203121.sd15.xlsx-Sheet1-FAS

Genes (294): ACADM ACVRL1 ADGRL4 ADSS1 ALDH9A1 AMPD2 APOE ARF5 ARHGAP27 ARHGDIB ARL6IP1 ARL6IP4 ATF3 ATM ATP1B1 ATP5MC3 ATP5MK ATP6AP2 B2M BAIAP2 BEX1 BEX3 BMP1 BOLA3 BST2 BTG1 BUB1B C1GALT1C1 CASP9 CAV2 CAV3 CBR1 CCL23 CCNG1 CD34 CD40LG CD74 CD9 CDC20 CDH1 CDH6 CDK1 CENPA CENPK CFHR1 CHKA CITED2 CKS2 CLDN1 CLDN18 CLDN4 CLEC4A CNBP COIL COL4A6 COL7A1 COLEC11 COTL1 COX8A CPT1A CRABP1 CRYBA2 CSF3 CTSA CUX2 CXCL16 CXCL17 CXXC4 CYB561A3 CYCS CYSTM1 CYTIP DBF4 DCN DHPS DLX1 DYRK1A EEF1B2 EFCAB6 EFNB2 EHD1 EIF2S1 EIF4E2 ELOVL5 EMCN EOMES EPCAM ERCC2 ETV2 ETV7 F3 F7 FABP1 FAM133B FBN1 FBXO6 FBXW11 FDPS FFAR4 FGF10 FH FKBP4 FKBP5 FLNA FLNC FN1 FNTB FOXO1 FOXO3 FRK FRS3 FSTL1 FUCA1 FXYD6 G2E3 GAP43 GAS6 GCOM1 GIPC2 GPRC5B GPX3 GPX8 GRB2 GRK2 GSK3B GSR GTF2H3 H2BC15 H4C1 HIGD1A HK2 HSPB1 IFT57 IL20 IL6ST ILDR2 IRAK1 IRF6 ITGB1BP1 ITGB8 ITPK1 JUN JUNB KHNYN KIT KLB KLF4 KLHL13 KLHL20 KLK1 KRT19 LAIR1 LAMB2 LAMB3 LDB3 LDHB LGALS1 LGALS3 LIMD1 LIMD2 LSM7 LY6S MANF MAPK8IP1 MAPKAPK3 MARCKSL1 MCTP2 MED30 MEIS2 MFAP2 MRC1 MSLN MXRA8 MYC MYH7 MYL12A MYL9 NAE1 NDUFA13 NDUFA3 NECTIN1 NETO2 NPEPPS NR4A1 NSD2 NUDC NUPR1 OSR2 PAPPA2 PBK PBXIP1 PDCD10 PDGFC PDIA5 PDLIM3 PEBP1 PEG3 PFDN6 PHF8 PIK3R2 PLA2G12A PLA2G1B PLBD1 PLOD2 POLA1 POLR3D PPP1R14A PPP2CA PPP3R1 PRDX1 PRIM1 PSIP1 PSMC2 PSME1 PSME2 PSMF1 PTOV1 RABAC1 RBM47 RBP4 REEP5 RGCC RGN RGS4 RICTOR RPA2 RPL18 RPL23 RPL31 RPL3L RPRM RPS15A RPS2 RPS8 SAMD9L SARNP SATB1 SDC4 SDHC SEC61A1 SEC61G SELENOP SELPLG SFRP1 SH3BGR SIN3A SKP2 SLC16A10 SLC16A3 SLC35A3 SLC39A5 SNRPG SNRPN SOAT1 SPON1 SPRR1A SSNA1 SSR2 SSX2IP STX1A SUB1 SUPV3L1 SUSD3 TAF1 TAX1BP1 TFPI TFRC TIMP2 TLE5 TM9SF3 TMEM119 TMEM14C TMEM64 TNFRSF12A TNFRSF19 TNS2 TRAF3 TSG101 TST TUBA1A TUBB4A TXN UBA7 UBB UBE2D3 UBE2H UBE2L6 UQCRQ VPS52 WIPI1 WLS WNT7A ZC3H12A ZYX
Column: pnas.2322203121.sd15.xlsx-Sheet1-CDK6

Genes (286): ABCC2 ABCE1 ACOXL ACSL4 ACTB ACTN2 ACYP1 ADD1 ALAS1 ANK2 AP3S1 APOA1 ASS1 ATG5 ATP5F1B ATP5MC3 ATP6V1F AUNIP AURKA BACE2 BAMBI BBC3 BCAP31 BCL10 BEX1 BGN BLNK BMP7 BYSL C1QBP C8B CA10 CAPSL CBX5 CCDC3 CCL24 CCND2 CD36 CD63 CDH2 CDH7 CDK2 CDK6 CDKN2B CENPH CEP76 CFAP263 CFAP53 CHRNA7 CHSY3 CLDN9 CLIP1 CMTM3 COL1A1 COL5A2 COLEC12 COMMD3 COTL1 COX6A2 COX6B1 COX8A CRIP2 CSNK1E CSTB CTNND2 CTSH CUEDC2 CXCL12 DAO DDX21 DLX2 DNM1L DOCK4 DUSP2 DYNLL1 DYNLRB1 E2F1 EIF2AK2 EIF2S3 ELMOD2 EPHX4 EPS8 ESAM FADS1 FAS FDFT1 FEZ2 FGF13 FGF17 FGF5 FGFBP1 FGFR1 FHL1 FKBP11 FKBP8 FKBP9 FOS FOXO1 FRRS1 FTH1 FXYD2 FXYD3 GAB1 GALK1 GAPDH GATA6 GCH1 GDPD2 GIMAP1 GJC1 GLDC GLDN GPR132 GRHPR GSK3A GTF2F1 GUCY1A1 GYPC H2AX HBEGF HINT1 HLA-DOA HMGA1 HMGCS2 HSPB8 IBSP IER2 IFI44L IFT27 IL18 IP6K2 IPO11 IRF7 ISLR2 ITGB5 ITIH3 JAG1 JAM3 KAT2A KIF9 KIT KLF1 KRAS KRT8 KRTCAP2 LAMA3 LAMA5 LAMB1 LAMC1 LDHAL6B LDLRAD3 LGALS3 LMAN1 LTBP2 LY6E MAFF MAG MAP3K3 MARVELD2 MDM2 MEMO1 MGST1 MIF MMP11 MPPED1 MRPL54 MSH2 MSL3 MTHFD1 MYBL2 MYH6 MYL7 NDUFA1 NECTIN2 NENF NEU1 NFATC1 NOS2 NR1I4 NRP1 NRTN NUP155 P4HA1 PDAP1 PDIA6 PEBP1 PECAM1 PGLYRP1 PGRMC1 PHGR1 PHKG2 PHLDA3 PLA1A PLCG1 PLD4 PLIN2 PLK1 PMAIP1 PNRC1 POGLUT1 POLE POLE4 PPIF PPP2R1A PRDX1 PRDX5 PRELID3A PRIM1 PRIM2 PRKCD PRLR PSMD6 PSME2 PTGR1 PTPA PYCARD RAB3IP RAB4A RABL6 RBBP8 REEP6 RNF149 RPA2 RPL10 RPL37 RPS23 RPS27A RTP4 S100G SALL1 SAT1 SCEL SCN8A SDC4 SEC11C SERF1A SERPINE1 SERPINH1 SEZ6L2 SFRP1 SFRP2 SGMS1 SHISA5 SHMT1 SIN3B SLC15A2 SLC27A6 SLC29A1 SLC7A3 SMPDL3A SORD SPOCK2 SRC STAT2 SYT4 TACC3 TCEAL9 TCF4 TFDP1 THBS1 TLE5 TLR7 TMED2 TMEM158 TMEM37 TMPO TNC TOMM7 TPI1 TRADD TRIM17 TRIM2 TSPAN7 TST TUBAL3 UBE2J2 UBE2S UNC5A UQCR10 UQCRFS1 USP7 VWA5A YIF1A ZBTB18 ZEB2 ZWILCH
Column: pnas.2322203121.sd15.xlsx-Sheet1-CYCS

Genes (284): ABHD17C ABHD2 ACP6 ADA ADORA1 ALAD ALDOA AMER3 ANAPC1 ANAPC2 ANTXR2 AP2S1 AP3S1 ARG2 ASB2 ATP5PF ATP6AP2 ATP6V0E1 AURKA AURKAIP1 B2M BEX1 BEX2 BGN BOK BUB1 C2CD5 CA2 CACNA1B CALCRL CBR1 CCL2 CCL20 CCL25 CCNB1 CCND2 CCND3 CD2 CD63 CD81 CD82 CD9 CDC26 CDC27 CDC42 CDCA3 CDCA7 CDH1 CDH11 CDK6 CDKN1B CDKN1C CENPK CENPW CEP290 CEP78 CFAP45 CHST2 CKB CLTA CLTRN CMTM7 CNDP2 CNN2 CORO1A COX7A2 COXFA4 CREBBP CSF2 CSNK2B CSPG4 CSRP2 CXCL17 CYBA CYP1B1 DCXR DDIT3 DEFB1 DHRS3 DLX3 DLX5 DNAJB6 DNTT DPPA4 DYNC2I1 E2F2 EGFR EME2 ENO2 EPHA7 ERC2 ETF1 ETV4 EZR F11R FABP3 FAM107A FAM167B FAM216A FBXO36 FGA FGB FKBP10 FLT1 FNDC7 FOXD3 FOXK1 FOXN1 FXYD1 FXYD3 G0S2 GAB3 GABRA5 GAS1 GEMIN2 GJB3 GLA GLMN GLUL GNA11 GNG2 GRB2 H2BC13 H3-3B HEPACAM HGD HIBADH HMCN1 HMGN5 HMOX1 HRAS ID3 IFITM1 IFT20 IGF1R IKZF4 IL4R IMP4 IQGAP1 ISG15 ISG20 ITGA7 ITGB7 ITPR1 JAG2 JUN KAT2B KCNK10 KDELR2 KIF2C KLF6 KRT18 KRT7 LAMP2 LDHA LGALS2 LGMN LIFR LIN37 LMAN1 LY6E MARCKSL1 MCM2 MDK METRNL MGP MGST1 MICOS10 MKNK1 MMP11 MMP14 MMP2 MT-ND1 MT3 MVB12A MYH11 MYH9 MYL6 MYL7 MYOM2 NCMAP NCOR1 NDUFA11 NEDD8 NEUROD4 NINJ1 NIPAL1 NKD1 NLK NPM1 NRP1 NUPR1 OPTN PFKP PIK3R3 PMEPA1 POLE2 POLR1F POSTN PPP1R1A PRIM2 PRKCQ PROP1 PSMA5 PSME1 PSMF1 PTGES PTPN2 PTPN21 PYGO1 RAB11A RAB25 RACK1 RCHY1 REL REST RFC4 RHEB RHOA RPL18 RPL8 RPLP1 RPS13 RPS24 RPS27A RSU1 SAC3D1 SAT1 SCN5A SCNN1G SCT SDC1 SDC4 SDF2L1 SEC11C SEC61B SERP1 SET SFRP5 SH3GL2 SKI SKP1 SLC25A39 SLC41A2 SLC51B SLC6A12 SLCO2B1 SNRPE SNX1 SOBP SOX7 SPATA45 SPINT1 SREBF2 SRPRA SRSF1 SRSF9 SUFU SYNGR1 TACSTD2 TANK TBPL1 TEKT1 TIMP1 TIMP2 TMED10 TMED3 TMEM14C TMEM176A TMPRSS3 TNFAIP8 TNNT1 TRAF2 TSC1 TSPAN33 TXNIP UBE2D1 UBE2L6 VCAN VMA22 VPS37B VTN YBX3 YPEL3
Column: pnas.2322203121.sd15.xlsx-Sheet1-STEAP3

Genes (279): ABHD17A ABLIM3 ACSBG1 AEBP1 AKTIP ALCAM ALDOA AMHR2 AMPD3 ANAPC4 ANGPTL4 ANXA1 AP1S3 AP3B2 APOD APOE APRT ARF3 ASNSD1 ATP1A1 ATP5MG ATP5PF ATP6V0B ATP6V1E1 AURKB BCAT2 BCL2 BEX4 BMPR1B BRI3 BTG2 BUB1B C3 C9 CACNA1D CARNMT1 CASP8 CASQ2 CCL26 CCN2 CCNB1 CCND2 CD34 CD55 CD81 CD9 CDC42EP3 CDCA7 CDH13 CDK2AP2 CDKN2C CEACAM1 CEP41 CEP63 CETN3 CFL1 CFL2 CFLAR CLCN5 CLDN3 CLPS CNN2 COL6A3 COL7A1 COL9A1 COX6C COX7C COXFA4 CRP CSF2RA CSPG5 CST3 CTSL CTXN3 CYB5A CYP24A1 DIO1 DKC1 DLGAP5 DLX4 DUT E2F3 ECT2 EEF1B2 EGF EGR1 ELOVL5 EMP3 ENHO ERCC6L ERRFI1 ETV2 F10 FABP3 FBLN7 FGB FGF10 FHIT FKBP11 FKBP1A FMOD FOSB FOXI1 FOXO3 FPR2 FXR2 GABRA2 GABRB3 GADD45B GALK1 GAS2L1 GBP3 GCAT GCH1 GLI2 GLUL GNAO1 GNG11 GPA33 GPD1 GPR18 GPX3 GRAMD1A GRAMD1B GREM2 GRWD1 GSK3A GSTK1 H2AJ HAPLN1 HIGD1A HLA-F HMCN2 HSD11B1 HSP90AA1 HSPA8 ID3 IFRD2 IGF2R IKBKE IL6 INCENP IRAK4 IRX3 ISG20 ITPR2 IVNS1ABP JAK1 KAT2B KCNN4 KCNQ2 KDM5B KIAA1217 KLHL18 KLK8 KRAS KRT19 KRT8 LAMC2 LAPTM5 LARP1 LCN2 LDHA LEPR LFNG LGALS4 LRRC42 LTB4R LYL1 MACROH2A1 MAGED1 MAL2 MAPK8 MAPK9 MET MEX3A MLST8 MLXIPL MMRN2 MTHFD2L MTM1 MYBL1 MYH8 MYL7 MYZAP NDUFA1 NEBL NHP2 NKX2-5 NLRP3 NME1 NOSTRIN NR2E3 NR2F2 NRG1 NT5C3A NTAQ1 NUP93 PAFAH1B3 PAK1 PALS1 PARP14 PAX2 PDGFD PDK3 PDLIM1 PDLIM7 PDPK1 PDPN PHPT1 PLEKHG7 PLET1 PLGRKT PMM1 PPP2R2B PRDX1 PRKAR2B PRLR PRNP PSMA1 PSMB8 PSMB9 PTGES QSOX1 RARA RCL1 RFNG RGN RGS17 RHOU RNF149 RPL39L RPL7 RPLP1 RPN2 RPS9 SCN9A SCP2 SEC61G SFRP1 SFRP2 SHOX2 SIAH1 SKOR1 SKP1 SLC39A8 SLC7A11 SMYD3 SNX31 SOS2 SPRR1A SSBP1 STEAP4 STOM SUCLG1 TCEAL9 TCF7L1 TEAD4 TEKT1 TGM4 TMC4 TMED3 TMEM176B TMEM45A TOMM7 TRAF6 TRIB3 TRIM5 TTYH2 UBE2D1 UBE2E1 UBE2E2 USE1 VAMP8 VLDLR YBX1 YIPF6 ZHX3 ZNF589
Column: pnas.2322203121.sd15.xlsx-Sheet1-CCNB2

Genes (289): ABCG4 ACO2 ALAD ALAS1 AMPD3 ANKRD37 ANXA2 ANXA8 APOBEC3G ARFIP1 ARHGAP5 ARL4A ARL6IP1 ATP5MC1 ATP5MC3 ATP5PF ATP6AP1 ATP6V1E1 AURKB AXIN2 BASP1 BCAT2 BCL2L1 BLNK C1S C4BPB CACNA1E CALR CBFA2T2 CBL CBX1 CCDC34 CCL27 CCN2 CCNE1 CD177 CD300LG CD9 CDC23 CDC6 CDCP1 CDH24 CDKN1A CDKN1B CDKN2C CELA1 CENPN CEP135 CEP70 CFL1 CHPT1 CHRNB2 CITED2 CKB CLDN3 CLU COL1A1 COL9A3 COX8A CPN1 CRABP1 CREB3L3 CREG1 CRYAB CSNK1G3 CSTB CTBP1 CTH CYB5A CYP26A1 CYSTM1 DAD1 DBI DHRS7 DIABLO DLK2 DMRT1 DNAJC3 DYNLL2 E2F4 EEF1G EGF EIF4A3 EIF4EBP1 ELF5 ELFN1 EME1 EMX1 EPHA6 EPO ERCC6 ESRP1 ETV5 F5 FAAH FBXW11 FCER1G FLT3 FMO3 FOS FOXQ1 FREM2 FTMT FUBP1 FXYD3 FXYD4 GABRB1 GAD1 GCH1 GJA1 GJC1 GLRX3 GNAI2 GNG11 GNG12 GNGT2 GNPTG GPM6B GPR4 GPR50 GSTA4 GSTM1 GTF3C5 GUCY1A1 H1-10 HECTD1 HLA-E HMOX1 HOXA3 HRAS HSPA5 HSPE1 HTRA1 IBSP IDH2 IFITM3 IGFBPL1 IL15RA IL17RB IL2RG IRF7 ITGB5 ITPR3 JAK2 JMJD6 KCNA5 KLF2 KLF6 KLHL4 KRT16 LAGE3 LAMA1 LDHA LGALS9 LIMCH1 LIMS2 LITAF LUM MDM2 MED21 MICOS10 MLXIP MMD2 MMP7 MT-ND1 MTAP MYH11 NARF NCBP1 NCF2 NDUFS4 NDUFS6 NECTIN4 NFASC NFIL3 NR3C1 NRAP NTM NTRK2 OAF OCIAD2 PACC1 PARM1 PCBD1 PDK2 PECAM1 PEG10 PIK3CB PKIG PLA2G12B PLAT PLLP PLS1 PNPLA3 POLR2E PPP1R12A PRKAB1 PRLR PROS1 PRXL2A PSMA2 PSMA4 PSMD6 PTEN PTK7 RAB3IP RABGAP1L RBM25 RCN1 REEP2 RELN RGS1 RGS16 RIPK2 RPL18A RPL26 RPLP1 RRAGC RRAGD RRM2 SALL3 SALL4 SEL1L SELENOP SEMA3C SEMA3G SENP2 SERBP1 SERF1A SFN SFRP2 SH3BGR SHISA5 SIM1 SIRPA SKP2 SLC1A1 SLC1A4 SLC25A4 SLC2A1 SLC2A5 SLC35C1 SMAD2 SMN1 SMPD3 SNAPC4 SOX9 SPCS2 SPINK1 SSR3 STARD3NL STPG4 SYNGR1 TADA2A TCAF2 TEKT5 TGFB1 TGM2 TIAM1 TIMP2 TIMP3 TM4SF1 TMBIM4 TMBIM6 TMED3 TMEM160 TMSB4X TNFAIP2 TOR1AIP2 TPI1 TPT1 TRAF1 TSC2 TSPAN18 TUBA1B TWIST1 TXNIP UBE2D1 UBE2E1 UBE2K UNG UPK3B UTF1 WNT4 WNT5B WNT9B XPO1 YES1 ZMYND10
Column: pnas.2322203121.sd15.xlsx-Sheet1-CCND2

Genes (287): AAAS ACTB ADGRF5 ADORA2B AHNAK AK1 ALCAM ALDH3A2 ALDH8A1 ANAPC11 ANP32E ANXA2 APBB1IP APLP2 APOC1 APOM AQP3 AQP7 ARF5 ARHGDIG ARL9 ARPC2 ARPC5 ATF3 ATP5F1B ATXN10 AURKA AXIN1 AXL B2M BAD BAHCC1 BCKDHB BCL3 BEX3 BIN2 BIRC2 BOK BRCA1 CACNA1G CADM1 CALM1 CBFA2T3 CBR1 CCDC14 CCL28 CCND1 CD2 CD34 CD81 CD9 CDC16 CDC23 CDC25A CDC26 CDC42EP5 CDK2 CDKN2A CDO1 CDX2 CEP57 CHCHD2 CHD2 CHRNA1 CLDN3 CLDN7 CLIC1 CLU CMKLR1 COL23A1 COL27A1 COL5A1 COL6A2 COX14 COX6C COX8A CPM CPXM2 CRB3 CRISPLD2 CRK CSE1L CSF1R CSRP2 CTNNA1 CTNNB1 CTSA CTXN1 CX3CL1 CXCL2 CYB5A CYP27B1 DCC DDX5 DEGS1 DES DLL1 DNAJB11 DNPH1 DRD5 DTYMK E2F5 EBF3 EFCAB10 EIF4A1 ELF3 ELFN2 ENG ETF1 ETV1 EXT1 EZR F13A1 FAH FAM124A FANCC FCN1 FKBP1A FMR1NB FOLR1 FOS FRAT2 GABARAPL1 GABRG2 GADD45A GAK GALNT11 GALNT3 GARNL3 GART GATA3 GCLM GJB3 GMDS GSC GSK3B GSN GSR GSTA4 GSTP1 GUCY1B1 GZF1 HERPUD1 HES6 HIGD1C HMGB2 HMGCS1 HOMER2 HOXA5 HOXB13 HOXB5 HSD17B10 HSPB1 ID2 IDH1 IFITM2 IFITM3 IFT81 IGFALS IGFBP7 IL17RD IL18 IMPDH2 ITGA6 ITPR2 KL KLF7 KPNA1 KRT18 KRT19 LAP3 LECT2 LEF1 LHFPL4 LNPEP LRIG1 LRRC51 LRRN4 MAGEH1 MANF MAPK13 MDFI MIS12 MLC1 MOCS3 MPHOSPH10 MRPS6 MRS2 MT-ND4 MYH10 NAA15 NDUFA7 NEFM NEUROD1 NFKBIE NIPAL4 NRAS NREP NTN1 NUP58 OFD1 ONECUT2 OSTF1 OTULINL PAIP2 PAM PAPSS2 PCSK4 PDIA6 PDZK1IP1 PLET1 PLK2 PLOD2 PPARG PPDPF PPM1J PPP3R2 PRDX1 PRKX PROS1 PSMA1 PSMA3 PTGDS PTPN11 RALBP1 RCOR2 RPL11 RPL18A RPL22L1 RPL37 RPL39L RPLP1 RPS11 RPS17 RPS3 S100A1 S100A11 SCN8A SEL1L3 SELENOW SFN SFRP1 SH2D2A SINHCAF SKAP1 SLC16A2 SLC25A35 SLC35H1 SLC44A2 SLC4A4 SMAD4 SMIM14 SMIM22 SNAP91 SNX6 SPINT2 SPP1 SPSB4 SRGN SRM SRP19 SRSF4 STOM TBCA TENM3 TESK1 TEX12 TFE3 TGFB1I1 THBS3 TLCD4 TMEM37 TNFRSF12A TSPAN1 TUBB TWIST2 UBAP2 UBE2L3 UBE2R2 UNG USP16 VCAM1 VOPP1 YWHAE YY1 ZBTB20 ZWILCH
Column: pnas.2322203121.sd15.xlsx-Sheet1-SHISA5

Genes (278): ABHD4 ACLY ACTN4 ADD2 ADGRF5 AGT AHNAK AK2 AKAP13 ALAD ALAS1 ALDH1A1 ALDH2 ALDOA ANGPTL4 APLNR ARF1 ARID1B ATP6V1D AURKA BAIAP2 BEX1 BLMH BMP2 BNIP3 BUB1B CALCA CALML4 CAMK2A CASP1 CBX5 CCDC170 CCDC34 CCL3 CCL5 CCN1 CCNB1 CCND1 CCND3 CCR2 CD24 CD36 CD63 CDC16 CDCA8 CDH19 CDK6 CDX4 CENPM CFC1 CHAC1 CKAP5 CLDN5 CLDN7 CNTNAP2 COX5A COX7C CRYBA1 CTNNA1 CTSS CUL1 CX3CR1 CXCL2 DACH1 DDAH2 DDIT4 DEFB1 DHRS3 DMAC2L DNM2 DNMT3A DPP4 DRAM1 DSC3 DSCAML1 E2F4 EFNA5 EIF2S1 EIF4G1 EMCN ERH ETFA F2RL2 F3 FAM135B FAM162A FAM3D FAU FBXO7 FBXO8 FH FKBP5 FLNA FOXA2 FOXN3 FPGS FSCN1 FXYD1 FXYD3 GABARAPL1 GALNT6 GATA6 GCH1 GFRA1 GINS1 GJA1 GLDC GLIPR2 GNAS GOT1 GRHPR GSN GSTP1 GZMK H1-7 HAND1 HIF1A HLA-DQB1 HLF HOXA6 HSP90AA1 ICAM1 IDI1 IER3 IGFBP1 IL13 IL9R INSYN2A IRAK3 ISYNA1 ITGA2 ITPR2 JAML KAT2A KCTD15 KLB KNL1 KPNB1 KRT15 KRT19 LAMP1 LAMP3 LDHB LHX5 LIN28A LMO7 MAGED1 MAL MAML1 MANF MAPK8 MAPT ME1 MORN5 MRPL28 MTCH2 MUC1 MYCT1 NAPSA NASP NDUFA13 NDUFA6 NDUFB9 NDUFC1 NEFL NET1 NEUROD1 NFYB NHLRC1 NKX2-2 NOTCH1 NPTX2 NPW NR3C2 NR4A3 NRXN1 NUDT4 NUP153 OCLN P3H1 P4HB PCLAF PCNX4 PCSK9 PDLIM5 PEG10 PHB2 PIGP PLAAT3 PLCG2 PLP2 PLSCR1 PNISR POLR1H POLR2I PRDX5 PRMT1 PSMA2 PSMA4 PSMB5 PTGIS PTK2 QSOX1 RAB25 RELL1 RGS2 RHOA RHOBTB3 RPL12 RPL41 RPLP1 RPS11 RPS27L RPS6KA6 RPS8 S100A11 S100A6 SCPEP1 SDC4 SDF2L1 SEC61G SERBP1 SERF1A SERP1 SFN SFRP4 SGK1 SHC1 SKIL SLC24A5 SLC25A5 SLC27A2 SLC31A1 SLC48A1 SLCO1C1 SMAD6 SNCB SOCS1 SOCS2 SORD SP6 SPRR1A SSPN SSR3 SSR4 ST14 STAT3 STEAP3 STX7 SUB1 SUGT1 SUSD3 TERT TFF3 TGFB1I1 TGIF2 THBD TIMP2 TIPIN TJP1 TMEM108 TMEM150C TMEM176B TMSB10 TRIM37 TRIP13 TSPAN13 TSPAN3 TSPAN8 TUBB TUBB6 TUBGCP6 UBE2A UQCRC1 VAMP8 VAT1 VMP1 ZCCHC24
Column: pnas.2322203121.sd15.xlsx-Sheet1-CCNB1

Paper: PMC11252802 (part 5 of 16)
